Paper: PMC10958000 (part 2 of 3)
Source: Rummagene, which extracts columns of genes from supplementary tables. Genes are given as human symbols even where the study used another organism, and not in the table's order.

Column: 41598_2024_57327_MOESM2_ESM.xlsx-Table_S3-Unnamed_4
Genes (1885): CDYL, POLE3, ELK3, CD109, RAB6B, LRIF1, ARMC8, GAB2, RHEB, RASSF5, CLK3, ZNF33B, MRPS25, GSKIP, NT5C2, AP3M2, TNFSF10, VPS41, SLCO3A1, NOD2, CIP2A, PTMA, PITHD1, CD2BP2, SMIM13, SPRYD3, RGS3, PAIP2, MAOA, RECQL5, FRRS1, GANAB, CTNS, GPR132, POC1A, ALG10, NDUFV2, SLC37A1, UBE2G1, HOMER2, TOP2B, DAZAP1, ZNF367, ZNF75A, CABLES2, SNRPA1, RUNX3, ZFAND1, RPLP0, TRAPPC2L, VCP, ITK, C16orf54, SYT11, CREG1, RECQL4, SLC38A10, RBP5, TACC3, NOSIP, PKN2, DENND5A, NUB1, ARFGEF1, DNAJC25, CDC40, EIF1B, PAICS, PLVAP, GGT7, CENPI, INTS7, AKNA, PEX26, SEC31B, ARHGAP25, PARP12, TMED4, COG8, NECTIN3, IMMT, TXLNA, LNP1, SAV1, SLFN5, DNA2, KLHL24, DYNLL1, MIF4GD, PIP5K1A, PFDN5, FRMD4B, CYB5R1, IL18R1, AKAP1, SAP30, ADISSP, HDIP1, ARL5B, ZNF33A, SCAF4, WDR19, EBNA1BP2, GZMB, POLA2, NDUFAF4, RNF121, ACLY, NECTIN1, ING2, PTGFRN, PNMA1, CAPN1, LIAS, RSAD1, USPL1, BRCA1, SCYL2, RPUSD2, PSMC5, DIP2B, GRK3, PHF20, FRS2, ZNF675, ANKRD42, UBE2T, MFSD12, MYO1D, KLHL22, MPHOSPH6, DCTN6, CSRP1, LRP10, RPL12, TIMM21, MANF, PUS3, PSME2, ING1, MED30, MCM5, ZNF468, B3GALT6, SLC35B3, ATP2B4, MUL1, TNFAIP8, GRPEL1, RALB, AAGAB, SLC7A5, TBCC, CDK6, PTAFR, APMAP, MCMBP, ZDHHC6, PPIL1, APOBEC3D, AXIN1, ZNF326, FBXO48, CD70, TMA7, ITGB1, UBXN1, TMTC3, MLANA, IL2, SP100, ICAM1, ZNF814, CARM1, ASCC3, TIMM17A, CUL3, SYNE3, GNPTAB, RBM4B, MAPKAP1, UHMK1, CDKN1B, MIOS, WDR1, MACIR, B4GALNT1, MAD2L1BP, AMMECR1L, P2RX7, POLR3G, CCAR1, CLSTN3, C12orf60, OLAH, ETV5, CCNB1IP1, RNF167, PIP5K1B, SETDB2, DNAJB9, TGOLN2, P4HA1, EEF1B2, PIGV, SLC35F3, SYNE2, CBX6, DIAPH1, TFRC, TMEM209, MFSD1, SLC35E2B, SMG5, PRRT3, RPTOR, SLC35A4, STX17, WARS2, RAD51D, ABCA2, SEC13, CTTNBP2NL, STAT6, ZNF207, CTSW, FABP5, SNAPC1, ERMP1, RAB38, DCUN1D3, MAP3K14, HMBOX1, POLH, PODXL2, EXOC7, ACTR1A, CEP70, MRPL52, ZBTB10, TMEM230, LPXN, PSMD1, CIB1, VAMP3, SMG8, RCOR1, NDUFB10, IP6K2, IKBKE, STAG2, EPB41, BRPF1, CASP10, EHD1, BTG3, N4BP2, KCNA2, UGGT1, CORO6, TRPM7, DOCK3, MTRFR, CAND1, PCMT1, CFLAR, PCF11, ANKRD28, MYBL1, ZNF92, FANCI, CYLD, SNX11, LNPEP, LYAR, NMI, APBB2, DCTN1, GOLM2, PNPT1, NKRF, CASP8, JAK2, DENND4A, SMIM20, LY96, FAM217B, SLTM, OAS1, HARS1, RPL5, POMGNT1, ANKRD18A, RPL10A, ARHGAP45, TRAF1, ATOSB, HSPA8, SNRPA, HSF1, ZMIZ2, GDF11, DDIT3, SIK2, SLIRP, SPG11, ATP6V1G1, SH2B3, PCYT1A, PAOX, AMD1, DUSP10, CMSS1, VSIG10L, MADD, CWC15, VIM, FMNL1, BNIPL, ACSL4, RP9, ZNF445, COL1A1, LPCAT4, INPP4B, FTSJ1, PHF23, E2F4, FOS, IFNG, DESI1, RHOB, FYB1, ZNF45, NEK9, WASL, MYORG, ZBTB2, ZNFX1, ZNF611, ZNF664, MAP1A, STAC3, PTDSS1, FIS1, ZBTB43, RABEPK, BTF3, SLF2, PPM1D, TKT, C1orf116, RAB5A, RSBN1, TGFBR3, ITSN2, DYNC1I2, VDAC1, LMNB2, ITGA2, IFITM2, NFIL3, SLC1A4, AFTPH, CNOT8, RGS2, EML5, TMEM127, TGFB1, MRPS33, RPL41, EPM2AIP1, MX2, ZNF496, RBBP6, C3orf52, MCRIP1, PER2, SCML4, H2AC8, TRIM59, PGAM1, SPTY2D1, ITM2C, MED28, TREML2, MRPL40, CDR2, RIOK1, GNPDA1, CHPF2, APH1A, SYF2, SUN2, NFATC2, CLTC, SNRNP25, NCK1, TPD52L2, GALNT10, PRMT1, ZNF682, PSD4, RNF166, TNFRSF11A, DBF4, SLC6A13, USP11, PSMD10, ANO10, TRAK2, AKAP11, FUCA2, FUT4, XBP1, EMILIN2, SYS1, IPO9, TBPL1, ARHGAP18, ADAM8, ZBTB48, IKBIP, METTL25B, MEF2D, SLC38A5, BAG2, CNNM4, BNIP3, KLF10, ANK3, TPMT, USE1, ZNF354B, CD226, NPM3, RPS24, RPS7, FSAF1, STK35, RANBP1, FNBP4, IER5, TMBIM6, PABIR1, DLL4, CHLSN, ELAVL1, PRKAB2, POLE, ASF1A, AIP, MBTD1, RPS19BP1, NAA10, CANT1, MCEE, MAGEH1, PYCR2, THEM6, DBN1, GXYLT1, ARHGEF7, MDM4, APOL1, OGT, PRKCB, ANKRD9, CKS1B, PSPC1, CIMIP2A, SETX, ATP6V1D, HAPLN3, ZNF574, UAP1, CETN3, PITPNM1, NAA20, SLC7A1, MAP4K4, ACP2, CHCHD3, NCBP1, SASH3, MMGT1, RNF216, PANK1, TM9SF2, PIK3R5, KNDC1, CPEB2, ADNP, MKLN1, TICAM1, HCLS1, ADRM1, SP140L, EPN1, ILRUN, MMD, SF3B3, GRK2, NUF2, ABCB1, TSC22D2, FBXO33, GRHL1, ABCA5, CEPT1, PROB1, RPL27A, KAT2B, KIDINS220, RPL13A, SAMHD1, CDCA8, ARRDC3, FIGNL1, NPM1, TIMM44, CDK2AP2, RPL21, ZNF740, ABHD2, RAB3GAP1, DUOX1, NLN, TNFSF4, THAP2, FH, NEU3, FAM76B, ZNF674, OTUD1, SETD3, ZMYM4, MGAT5, GALNS, ZDHHC14, NBPF1, SF1, GZMM, VOPP1, CRY1, ARID1B, XPNPEP1, CLPB, TBC1D22B, DTX3L, AGAP2, RPL22L1, ATF3, RIPOR2, CCDC127, TSHZ1, PABPC4, NUDC, SPAG16, NIBAN2, DNM3, TLN1, ERCC6, RNF169, MET, FAM111A, KMT2E, AZIN1, CHAMP1, PIK3CG, BCL2, TRANK1, BST2, SNX5, H3C12, UFL1, TRAF3IP3, SOCS6, MED7, KAT2A, GATC, WASHC5, DOCK10, LRRC58, ANP32B, PLEKHG1, NLRC3, CCDC12, KLHL28, REPS1, OAS3, SEC22B, INF2, YBX1, TRAPPC6B, ITGAL, RBFA, YJU2B, HNRNPDL, UBR3, SNRPG, VHL, RPL29, SELENOH, TRIM21, CEBPG, H3C8, ZFAND2A, ANKRD36, GEMIN5, CDK8, ENDOD1, PUS7, AP1M1, SPTBN1, NOTCH2, SEC16A, TANC1, TNFRSF12A, MRPL10, TFAP4, CHMP1B, SAFB2, NFATC2IP, PLK3, PBX3, MACO1, SRSF10, MAF, FAM219A, PHF10, RBCK1, MTA1, GCH1, ITPRIPL2, GZF1, DUSP22, NRAS, KANSL2, SELL, PIP4K2A, C6orf89, TMEM131, RPS14, DIPK2A, VPS26A, EIF3I, UBE2C, MED26, IL12RB1, ID3, EXOSC10, ACTB, MRPL33, RPS16, ZNF213, CNBP, RPL24, ANXA1, ZBED4, MOV10, DYRK4, PHF11, FSD1L, WDTC1, RMP64, TAF1A, PRELID1, RPL10, LCP1, TLE1, HNRNPAB, CASP2, IQCB1, SLC25A33, RPL18A, TLR6, ZMAT3, CLEC16A, IGSF9B, ATP6V0A1, TIGD2, MYO1G, NT5C3A, SNRPD1, RPL37, PRDM15, PHF13, RPS6KA4, DIS3L2, TOB1, CHMP7, EGR1, PAN3, PRDM1, CACYBP, CD83, RRM2, CMTM4, POLR2H, PLEKHA8, AFF1, SNX33, PRRC1, NEMP1, IRGQ, SRM, DBP, ARHGEF6, NASP, ZCCHC14, UBE2L6, PTPN23, STOML2, CCDC121, TAC3, WIZ, ARID5A, STK4, PPP2R1B, PIGN, ARF3, GORASP2, SNU13, JADE2, FIP1L1, EXOSC5, METTL4, AGFG2, EGR3, GPR183, CAAP1, IL10RA, GEMIN4, TECPR1, CCDC77, TMEM106A, RCN2, MRPL24, NAA40, HMGB2, APOBEC3F, NOAZFP, TNFRSF10A, ZNF234, ZNF480, ALKBH2, TUT1, G0S2, CSF2, ENTPD1, TMEM236, ARAP1, ADAR, SPATA2L, TDRKH, SMPD1, TIMD4, POFUT1, WARS1, NSA2, MRTFA, SYNJ2, ADM, ZNF174, ATF6, KCNQ5, RAI1, BZW2, BCL9L, HMGXB3, EML4, TMEM250, GLS, SMNDC1, LRRC42, ZBTB35, SRGAP2B, BEND3, CAMSAP2, PXN, PHPT1, PGGHG, SLC6A9, ZNF77, HABP4, NUDT3, DAPK1, TOR1AIP1, EIF4E3, GOLGA5, ALPK1, MEX3C, LMBR1, STAT2, PTBP2, FAR1, SNRPE, HSDL1, VMP1, EXOSC8, HEATR5B, RAB35, KCTD10, MGME1, BOLA3, SLC25A28, HIPK2, PTRHD1, MINDY2, TBC1D1, GGCT, AP2B1, LYST, STK38, ZNF133, BCAT1, ARSG, RCN1, HAUS3, GPN3, HMMR, PPIH, METTL5, CASP4, THTPA, NRIP3, METAP2, EPSTI1, PPIB, CMTM6, CENPA, PNN, DCAF12, YY1, WDR12, ENSA, MON2, TIMM13, AOPEP, PRMT2IP, PRKDC, RPL7, NOP16, BBS12, ZNF460, GFI1, ZNF132, RAD23A, TOR1A, WDHD1, HTATSF1, CCDC137, CEACAM1, TXNIP, TUFM, XPO5, IGSF9, XCL2, GTPBP2, WBP4, ST3GAL2, ATP5MC3, CCDC59, IFIH1, TMEM183A, GAPDH, MYH3, PLCL1, ARL14EP, PPP2CB, IPMK, UBE3B, HEBP2, MTLN, C16orf46, CHCHD6, PECAM1, MFSD6, DNAJA4, EPS8, ANKRD44, MARS2, BAZ1A, HNRNPC, CES4A, SNX16, TTC14, CEP95, PAM, DAPP1, PARP10, GPR68, FLNA, ZNF550, PAIP2B, LTBP4, UBA6, TAOK2, NACA, TOMM20, TEAD4, KYAT1, FAM117A, PPA1, SMAD7, MTURN, APOBEC3C, HERC5, PIGQ, RNF144A, DIAPH3, TBKBP1, ABHD13, TLR1, ZC3H12A, ENKD1, THAP4, XRN1, IL15, TRIM25, TGIF1, IVD, MT1E, PDCD5, CHAC1, PIH1D1, GAS6, TRIP12, PHGDH, ZBTB34, IDH3B, STARD7, ERRFI1, SPINDOC, STRADB, PINX1, EXOC5, GBP1, CRKL, RPS6KC1, YTHDF1, ZNF333, ARHGAP26, JUN, KLHL35, NCAPD3, HNRNPH1, HELLS, MTMR6, RBM22, MBNL2, SCARB2, MYO5A, RFTN1, IMPDH2, TXNDC15, PEPD, DESI2, MAGOH, BTN3A3, GNL3L, ANKS6, DOCK8, CD84, HACD4, ATP5MK, RPS10, LRCH3, VANGL1, CD4, SORL1, NDUFS3, FBXL12, RBM12, RUMY2, APEX1, NGDN, OTUD6B, ARFRP1, CCDC14, NEDD9, ZC3HC1, CTSA, RPL34, ARV1, SPAG7, ARAP2, TMEM9B, OSBPL11, DNAJC5, CASD1, RFX5, ATG4C, TMEM237, TTN, SELPLG, STAT3, MED24, GRB10, ZNF589, ATAD2, IRX5, CAMLG, CBLN3, SAMD9L, YEATS4, LDHB, CYBC1, IFIT5, PSME4, ABHD15, HNRNPH2, TAF1D, CSKMT, NIPAL3, SMS, CTSC, EIF2A, UCP2, NFYB, RAPGEF1, NXT1, WWC3, MAP2K5, DNAJB12, IL21R, PNKP, RBM15, NUCB2, TTYH3, SAXO6, C1QBP, KRTCAP3, ZFP90, MAP1B, VPS13D, RGCC, TCAF2, BCL2L1, RBM38, CELF1, KLHL6, TRAF5, SUCLG2, TMEM140, SZT2, EXOC3, SIVA1, RUNX1, RHBDF2, HDAC3, YPEL1, RBM19, CNEP1R1, FLNB, RIF1, EAF2, BAG3, KIF18B, RBM17, CAMK1D, CHD4, NUDT16, CCDC71, ZC3H6, NCF2, WDR45B, SYNPO2, FBXO30, UQCC2, ZSCAN31, ZNF587, POLL, DCAF16, CTDSP1, DKC1, RPL8, ACTR3, CHRAC1, RASA1, RPS6, CD44, YWHAH, HNRNPA1L3, SLC27A4, PTP4A1, RIDA, PURA, SLA, LARS1, IL6R, RAB8A, MPRIP, TOPORS, PGBD4, SLC35D1, GIMAP5, RNF113A, ADPRH, DMAP1, HDGFL3, RAB15, ZSCAN18, AGO1, KIAA0232, AIRIM, MPZL2, MRPL11, TTBK2, PNP, RBMX, XPR1, CLK1, LIG1, UTRN, SLC25A6, SDHB, RPS2, CRYZ, ITCH, UBXN7, ACSF3, EIF4A2, FBXO5, AHSA1, DNASE2, NXF1, TRPC4AP, CD320, PLEKHF2, MICAL3, MRRF, ACTR2, PARP15, MAVS, ODC1, PSMD7, SGCB, TRIM66, DDX17, HSPA6, MACF1, MPHOSPH10, ZNF436, TARDBP, ELOF1, TRIM56, APIP, SLC9A7, G3BP1, LANCL1, SRSF7, SLFN11, PTGER2, TMEM63A, GIMAP7, ATL3, SLC35E1, TENT4B, GEN1, FEM1C, TMCC1, LACC1, PER1, TPM4, IGF2R, NIBAN1, MRPS26, FAM111B, AP1G1, CDKN2AIP, SNIP1, MRPS10, IKZF5, KNL1, H1-2, NFKBIB, ARHGAP30, MAN2B2, ANKRA2, KIF1B, PARP14, MYH9, INPP4A, LUC7L, MOK, TMEM268, U2AF2, RAVER2, DPM1, NOP56, GALE, WWC2, FKBP15, DARS2, MYOM1, ME2, QKI, CASP8AP2, KIAA1614, VASH1, PTTG1, H2BC21, TMOD3, GMNN, SOCS2, IARS1, TTC32, TECR, TMEM254, MAN1A2, ZMPSTE24, TOX4, CHFR, HES1, FGL2, DUSP1, TMEM67, ITPRID2, ZFP69B, FASTKD5, PDE4A, OARD1, CES2, TMEM154, KDM5B, CCDC74B, CYP2R1, CDK16, DNAJC2, MR1, ATG13, ADCY7, CDK5RAP3, PLCB3, VEGFA, RNF4, PLS1, ACSS1, TRIP10, CRY2, JMJD6, EEA1, FANCD2, NRBF2, ST8SIA4, APOL3, PCBP3, H3-3A, DIXDC1, LTO1, WIPF1, HGSNAT, MTX2, PI4KB, STX10, NEK2, TNFRSF1A, UBP1, SLC51A, CTDSPL2, EIF4EBP2, TIMMDC1, SSRP1, SNRPD2, ZKSCAN2, UBA7, HIRIP3, PIGA, CCPG1, NDRG1, AREL1, BICDL1, SKP2, PGM3, UBR4, AP3M1, PDE3B, RCAN3, WDR20, PLXNC1, NEXN, TIGD3, ACSL1, CASP1, SOX12, PIK3CD, ZNF273, NUDT2, KYAT3, GOSR2, AFG2A, RTL6, TATDN3, APOL6, UBTF, ID2, MICU1, MRPS34, JAK1, CAPG, MATK, INTS1, ERMN, GLG1, HYOU1, PIK3CB, ARHGEF12, CCDC51, ENOSF1, TMEM128, RNF149, CEP72, USP21, ADD3, HADHA, CYTH1, TAF6, BICD2, ZNF880, H1-4, MAP7D3, PLAGL2, GOLT1B, PRKX, PPM1G, C9orf78, KLF7, BOLA1, SNRPF, PPP1R2, APAF1, RPL19, POLD2, RPL26L1, CCNG2, SLC16A5, ACVR1C, INCENP, RMND5A, TCP11L1, RABGGTB, FAM76A, ASNS, IDI1, BCL7B, RNF125, CIAO2B, NAGK, KHNYN, LPIN2, PRR14, PPP1R15A, PMS1, SLC7A11, DOCK6, EIF5A, SIN3B, CALCOCO1, HNRNPA1, WDR7, SS18L1, RPL6, RNF213, PGPEP1, RPL35, CREBL2, RPS6KA2, WDFY3, JAK3, SBDS, LPP, NAGA, RPSA, PSAP, SULF2, SELENOK, NUDCD2, UMPS, ZNF417, PSMC3IP, ZNF655, ZBED8L, PCNX1, DNAJB1, GRAP2, NAA16, ZMYM5, TPST1, MSI2, HAPSTR1, UBB, GBP5, RALBP1, H6PD, AKTIP, ATP1B1, ORC6, RLF, ZUP1, EVL, MED13, BCL10, NOB1, TCFL5, FLOT2, F2R, WDR76, STAT1, RUMY4, KPNA1, MTA2, LAMP3, RFC5, FHDC1, GOLGA8B, CDC42BPA, NHP2, ODF2, CBS, CUL1, CCND2, ARHGEF11, RPL30, METTL2A, TIGD1, TP53I11, TADA2B, LFNG, CLPX, COTL1, SENP7, LMAN2L, XKR8, SEL1L3, PPIL2, WDFY1, TSPYL2, TBX21, CDKN1A, DHCR24, COMMD5, MAGT1, MDM2, CPLANE1, AOC2, THUMPD1, INTS6, RSRC2, CISH, SDCBP, KIAA1191, RAD50, CTC1, PRKCA, POLG2, HSF2, ZNG1B, RPS3A, PELO, VPS13C, PDIA5, PDCL3, RAB11FIP1, IQCE, FGD3, TBC1D2B, CERS4, EPG5, RBM7, GRWD1, UBC, MTIF2, ASXL1, EIF2AK1, IDS, RESF1, HBEGF, IFI35, MCUR1, ACBD5, AURKA, THOC5, NLRC5, ANTXR2, DEDD2, TRIB1, PLAC8, NCKAP1L, POLR1D, UBASH3B, GTF3A, LAMP2, P2RX4, TRIM44, AVIL, PANX1, IGFBP4, ANXA11, ANKRD46, C5orf34, ERLIN1, EIF2AK2, DNAAF2, METTL17, ERAP1, IL4R, COX6A1, CAST, NT5DC2, MEGF9, SNX19, EFTUD2, CSTPP1, SGK1, SMC2, ANXA5, FAAH2, LAMP1, C8orf33, KDM2A, TP53INP1, SOCS3, HIF1AN, MINDY1, GBP3, ZNF718, SLAMF7, MYG1, MICALL1, ST6GAL1, ELMO1, DDX60L, PSPH, SNRNP48, TWF1, YJU2, CLK4, RPL14, CNOT6L, DGKA, PLSCR1, LYRM7, SLFN12L, CC2D1B, ZBTB18, ZNF302, RBMS1, IQGAP1, LYSMD3, HSPD1, MSL2, YRDC, MTERF2, PPP1R14B, HSP90AB1, CHMP4B, USF3, MED17, SEC61A1, IPO8, SENP5, RASAL3, RPIA, DEK, INKA2, GNAS, AMOT, KIAA0040, SP3, VGLL4, XAF1, SAMD1, CCL17, RNF8, MTF1, APRT, MASTL, SLC25A45, POLR1A, LNX2, WDR47, NBPF9, STX1A, LCP2, C1GALT1C1, RPS13, DMXL2, RPS6KA5, MAML2, AKAP13, ZNF221, H4C3, TRAP1, ABCD2, TLK1, SFT2D2, DUSP7, CYP1B1, CENPV, HDAC8, LY75, GALM, RPL22, SAMD9, UCK2, CLCN7, GCSH, AKAP17A, DDHD1, PREPL, CD80, PKM, MRGBP, HTT, TBC1D16, HAUS6, MXD1, RUMY1, L3MBTL2, LAPTM4A, B3GNT2, DCAF15, MAD2L1, CCN1, NR6A1, CHD1, ZNF74, GLB1L3, ACSL5, DRC9, PLCB2, SLAMF1, TRMT1, P4HTM, DCLRE1B, KCTD6, FOXRED2, PCLO, KLF13, GOLGA8A, KIAA1671, BSN, CGN, AQR, NCDN, PATL1, SPPL2A, CDCP1, MPV17L2, COL6A1, ZNF562, LPGAT1, PHB2, LIN54, SMARCC2, NDUFC1, CCNL2, WTAP, TMED7, DTD1, CABIN1, NCK2, TGDS, MRPL18, PHLPP2, KCNAB2, NUP54, C1D, TSPAN13, ATG2B, CCDC80, RAB1A, C1QTNF6, RPS21, RBM8A, CKS2, DHFR2, KCMF1, STMN3, SLC39A8, CCNE1, CRTAM, NXPE3, FCHSD1, RPL31, TROAP, RPS11, CCDC57, PTK2B, DGKH, TMPPE, NR4A2, MRC2, HMG20B, HPSE, HCFC2, ATAD3A, ZMYND19, RPL23, UBL3, CPEB4, GPD2, TOMM40, PALB2, AKAP12, ZNF226, SLC31A1, ITGA6, CSRNP2, DNAH11, TRABD2A, MT1X, IRF4, DHX9, RPL26, SLC26A4, RUBCN, SETD9, CDK19, SDR42E1, RPL37A, TIMCC, RGS16, SNRK, SLC25A36, GPR19, LRRC34, RC3H1, ITGB1BP2, KLHDC7B, RELB, KMT5C, PARP4, SS18, CDKN2D, CD59, SGSH, IPCEF1, WDR53, CARMIL3, IMP4, FMNL3, FAM120AOS, MCL1, RPS23, TRUB1, FAM78A, CHCHD4, RPS15, INTS8, SERTAD3, EXOC2, CDC25B, ZNF841, SERINC3, EIF4A1, GTF3C1, IRF1, TOE1, HEMK1, ZBTB38, MORC2, SH3PXD2A, HMGA1, OTUD3, MAPK1, ELK4, BANF1, CTDSP2, ITGB7, WDR6, SNAPC3, PPP4R2, DNAJB4, CCR4, PARP9, ING5, FERMT2, TCP1, RRP8, TRAF7, ZCCHC3, HEXIM1, RPL32, KDM7A, HLCS, RAB5B, KIF1A, STN1, HMBS, RPL27, SGPL1, IFNAR2, TRIM38, CDK5R1, DENND2D, SLC25A5, CDCA5, DNAJC27, HNRNPR, CLASP2, PRPF6, SMCR8, SLC1A5, ARHGAP31, KLHL15, EIF2AK3, SACS, COPA, ZNF37A, AHCTF1, PLAAT4, ACAD9, RASGRP3, ATP1B3, NAA50, MRPL2, EXTL3, NCOA3, HSPE1, ZNF292, RPL35A, YWHAG, CAT, ELP5, ITPR2, SIAH2, LAMTOR2, SDAD1, BRD10, ACRBP, RNF38, DBNL, NR4A1, TBCCD1, SRPK2, AARS2, TSPYL1, TMF1, ALDH1L2, BAZ2B, PRMT3, CDK11B, YTHDF3, GGA2, HNRNPH3, CTSZ, ATP2A3, CTPS2, TBL1X, OSTC, H1-0, RGS1, HSPA2, TAF7, ZNF425, MEX3B, MYLIP, EMB, SNX20, RBMXL1, OSBP2, AGPAT3, DOCK11, ADGRE5, ANKRD52, TEX2, CALCOCO2, DGUOK, MLH3, CYFIP2, GKAP1, KIF21B, ZBTB11, MBIP, SYVN1, SPN, MYDGF, ABCC10, RSRP1, MRC1, PFDN2, MAN1B1

Column: 41598_2024_57327_MOESM2_ESM.xlsx-Table_S3-Unnamed_5
Genes (156): EPOR, MAP7, ZBTB6, SOCS1, BIRC2, CAMK4, ZBTB26, CD8B, G3BP2, PLEC, SYTL2, HS2ST1, ADI1, SERAC1, CDC45, LCMT2, BUB3, H2AC11, ZC3H4, B4GALT6, GPR171, ZNF282, AGPAT2, SOX6, SIPA1L1, GPT2, CD55, CDC50B, PKD1L3, RASGRP2, IL2RB, LEPROTL1, ABCA1, TENT5C, C5orf22, PRDM10, MS4A1, MOCS2, MCM9, SIPA1, RGS1, CD7, TFB2M, FGL2, RGL4, ITK, ADRB2, CXorf38, PTGER2, PABPC1, PDE4B, ZNF830, FAM13A, KIF14, CEP57, MYO5C, NAPB, ZNF665, HFE, ZRANB3, SPRED2, LAYN, PRKX, SFI1, MVK, LDLRAD4, GNPDA2, H1-5, CREM, RHOQ, FECH, HIF1A, MYO18A, PDE3B, USP15, SLC43A3, SCRN1, ZEB2, THRAP3, CCNL1, YARS1, COQ7, ERI1, IL2RA, ANK1, SYNM, KRAS, PDE4D, AARS2, EEIG1, ATP6V1E1, TBL1X, PROCR, PIK3R1, TMTC2, CD248, AHNAK, CD5, ACSBG1, RANBP3, NFKBIZ, SMAP2, TUBE1, KLF2, SERPINE1, IL16, IGSF9B, CPLANE2, MBNL1, TNS1, RREB1, CD8A, DUT, NRN1, BCL6, S1PR1, KDM1B, CD3D, SCD, TNFAIP3, DCK, SPATA33, SMARCD2, POGLUT3, MITD1, ARL17A, C11orf68, KPNA4, CHURC1, JOSD1, CSTF2T, XBP1, GLT1D1, TBC1D5, PFKFB3, POMC, GJB6, BACH2, MYO6, XYLT1, PTPN22, SULT1B1, LYN, SRGN, TLE2, SYAP1, RPS27, JRKL, CD96, EMB, SYTL3, CD74, B3GALNT1, PARVG, SLC35F3, CCL22

Column: 41598_2024_57327_MOESM2_ESM.xlsx-Table_S3-Unnamed_6
Genes (27): ZBTB44, JUNB, ZFP36, HOMER1, CRTAP, SAMD4B, LTN1, KLF4, OPTN, PNRC1, CHTF8, TULP3, FOXP1, TSPAN17, MXI1, GBP2, APOL2, CRYBG3, GADD45B, CXCR4, TSC22D3, EDC3, NPRL2, HUWE1, ZFP36L2, GBP4, ZBTB1
